Source: Rummagene, which extracts columns of genes from supplementary tables. Genes are given as human symbols even where the study used another organism, and not in the table's order.

Genes (412): RMDN3, HDGF, SNRPF, ATXN10, PSIP1, TXNDC17, TSNAX, MUC1, PGAM1, NIT2, NAP1L1, EIF3K, WARS1, VMA21, PSMA4, RPS21, USO1, SH3BGRL3, SCPEP1, PDLIM5, DCTPP1, TAGLN2, KYAT3, LAMP1, TGM2, MARCKSL1, GABPA, LGALS3BP, PQBP1, NFATC2IP, NDUFAF2, CAB39L, TNFAIP8, PTBP2, RUVBL2, HEXIM1, NANS, PSMD9, TPM1, GSS, UBXN4, ACTN4, PPP2R5A, SPR, SNAPIN, HIBADH, PEBP1, MFAP1, HSPA4, CYCS, SNRPC, UBE2O, MTX1, CAPNS1, NACC1, SF3A3, AIFM1, NDUFA3, RAB11FIP1, NOLC1, CD5, IDH1, TOX4, FUS, VAPA, ARL3, BRI3BP, AK2, YWHAE, VAPB, SEPTIN6, ELOB, AFTPH, ARHGDIA, POLD3, MMAB, ACOT13, MAVS, MTPN, CD82, CLIC1, CD74, CHAMP1, RAD50, PSMB8, ARFIP1, SP100, CD86, TMEM109, KGD4, SH3KBP1, ITGA4, SERPING1, NHERF1, VPS26A, VCP, TFF1, MRPL12, GGT1, CDK5, GAA, NME1, CHCHD2, AGR2, ANKEF1, PTPA, NRF1, RAD23B, PGRMC1, CETN2, PDCD6IP, CHMP5, EIF3G, JPT1, LNPEP, PSMA1, ERH, P2RX4, STUB1, HLA-DRB3, HDDC2, CLCA2, UBQLN1, SRI, PRRC2C, LDLR, STMN1, UBA1, CDKN2A, PAICS, COX5B, APOBEC3A, RANBP1, MPO, NAP1L4, PGK1, PRDX4, PGRMC2, SFPQ, LRRFIP1, SGTA, NACA, SERBP1, MDH1, UBE2N, FLYWCH2, UCHL1, SOD1, CD247, ASPSCR1, DNASE2, GLOD4, ATOX1, RPS28, SRSF3, CASP7, GZMA, TPD52, MRPL49, PYM1, PPIA, PDCD2, CPD, HMGN2, FKBP1A, TIMM22, STXBP3, GNLY, PSPH, HTRA2, UBE2L3, RBBP4, STRN4, PSME1, ACADVL, DDB1, DLAT, HINT3, NME2, PSAT1, JUNB, HMGN1, TIMM10, DRAP1, ICOS, FKBP11, AFF2, YWHAG, KIF5B, SORL1, UBAP2, PRCP, BASP1, EIF1AD, BCL2L1, SSR1, CDC42SE2, DPP7, HDGFL2, PPA2, SRSF2, APOO, AGA, NDUFV2, SEPTIN11, PREP, PCNA, ETFB, CDV3, PURB, KHSRP, NAGLU, ADIRF, PYCARD, ANP32B, HFE, CHMP4B, WIPF2, YWHAB, TIMM13, TPMT, ASAH1, CD81, EIF4B, PPT1, MIF, ATP5PF, MT-ATP8, TKT, RPLP2, DBI, RANBP3, EIF4H, CCDC43, POLR3D, NSFL1C, LMNA, MAP4, RPS12, REEP5, NIBAN1, ILF3, NENF, TOMM22, SNRPD2, RTN2, HMGB2, VPS37B, ADH5, NUBP1, LGMN, UBE2V1, PFDN2, H1-5, ARPC5L, GSTK1, YARS1, SNCG, PECAM1, HMGCS1, PTMA, GBP2, PTP4A2, NUCLEOLIN, TYMS, SMAD4, NUDC, LILRB4, RABGEF1, FABP4, PRDX6, SNX1, TOR1AIP1, SUMF2, MKI67, COPZ1, CLIC6, SPTAN1, SEC13, FAM162A, SPOCK2, ERLEC1, COX5A, PSMB3, CSTB, GRPEL1, YWHAZ, BAX, GZMB, ATP5F1D, CD59, CMPK1, PUDP, PLIN2, S100A11, TBCA, HINT2, SH2D1A, CBR1, ELOC, HMGA1, ASS1, SH3BGRL, PCF11, PRDX1, TBCE, LASP1, ATP5ME, EIF4G1, REPS1, DYNC1I2, GOT2, NDUFB1, NDUFA11, STIP1, PGLS, FBP1, TMA7, VAMP5, SARNP, XPC, SECTM1, ECI1, FKBP2, NCBP3, MT-CO2, IFITM3, NUMA1, ERMP1, PCBP2, NDUFA2, LAMTOR5, ST13, CNN2, F11R, MRPL53, ENSA, APOE, IL16, SNRNP27, TRAPPC3, ARSA, RUVBL1, DUT, TCEA1, CBX5, GSR, MIEN1, FYCO1, PDAP1, ITGAL, TXNRD1, ZNF706, HMGB1, GNS, OTUB1, TPD52L2, ABAT, DECR1, PSMA6, FDX1, APOL2, NUTF2, CNBP, H4C1, HNRNPD, CHMP2B, ZNRD2, EXOSC1, UGDH, IL2RA, LETM1, DNPEP, MPDU1, LRG1, PITPNB, UFM1, SKP1, PLIN3, CFB, YBX1, CAST, FYB1, HLA-DQA1, KTN1, PCBP1, DUSP3, NUDT5, ATP5MK, RNASET2, SSBP1, NDUFA8, GCLC, SUB1, CCDC6, SNRPE, ADRM1, SYNGR2, TRIAP1, SDSL, FBP2, AARSD1, PRDX5, RAD23A, PEA15, BCL10, UBE2K, SRSF1, ZFYVE16, HLA-DQB1, ABHD14B, TPI1
Column: 41419_2024_7267_MOESM3_ESM.xlsx-Overexpress_proteins-Genes

Genes (2217): ABAT, FLG, EIF4B, FEN1, NOP2, SMPD4, RRAGC, BKGD, HDAC1, DLD, SGTB, CCDC43, LPCAT3, GC, CD59, LAMB1, MACROH2A1, NPEPPS, MASP1, DDX19A, MAGT1, TPM3, PYCARD, NAGLU, FDX2, SBSN, GPALPP1, MRPL21, ACADS, ILKAP, PRMT1, FKBP10, BST1, PRKDC, CDK6, SLC2A3, VAV1, PTPN18, RPA2, NACC1, HK3, TAOK3, RPL35, CD44, GLUD1, AK2, XRN1, RALY, ITGAL, MAPK1, RPL27, S100A14, H6PD, TXN, KIF4A, YWHAH, PLEC, RABL6, ATP5F1D, PLA2G15, RTN2, ARL3, HLA-DRB3, DECR1, ATIC, ANXA11, BTF3L4, FLOT1, PDCD2, TPD52L1, HSP90AB1, SNX2, GIMAP1, RNF20, PKP3, HMGB2, PLSCR1, PMM2, VAPB, CKAP4, HLA-DPA1, RPL29, ACOT1, MLPH, NDUFB1, ERP44, GPD2, TF, ACTR3, SMARCA2, NLN, ATP6V1D, NAP1L4, GNS, DDX1, PGK1, TRMT10C, KARS1, ATP5MG, FCN1, OXCT1, CYBB, ZCCHC17, STK4, ALDH9A1, MUC6, HTT, STAT5B, HSD17B12, PTP4A2, TPD52, RAB31, NFS1, TLN1, PLEKHO2, UPP1, RHOG, SPR, KYAT3, CAB39L, UBAP2, RPL13, HSDL1, IFIH1, GP2, RPS19, ENTPD1, ALOX12B, SERPINF1, PICALM, SEC11C, SLC3A2, CNN2, DUSP3, RTN4, RAB11FIP1, SNAPIN, CBR1, CAPN1, CKAP5, COPZ1, KRT7, STAB1, PSMD5, EPB41L3, GCC2, HBA1, RFC1, ATP2A2, UQCRC1, PHKB, TWF1, SARNP, SRSF11, STOML2, TUBB4B, COTL1, ACP1, CES1, SAMHD1, BPNT1, STUB1, S100A7, UFM1, PRDX4, CSTB, GLO1, NACA, TRA2B, HLA-DRB1, CPT1A, SLC25A24, HLA-A, TUBAL3, BDH1, COX5A, CETN2, FYB1, ZNF706, ISYNA1, CYSTM1, MOCS3, PEBP1, UBXN4, CD74, LMNA, RAB1B, ARSA, VAMP3, PLG, MYBBP1A, RPS27A, BLMH, NIPBL, REEP5, KRT18, OLA1, COL4A1, CDKN2A, SOD2, PDZK1, UBA2, YWHAE, DNAJC8, KRT8, ABHD10, PLXNC1, ACOT13, EIF5, PSAT1, CNBP, SRI, ATP1B3, AP2S1, AP3B1, PLAA, SELENOP, SERBP1, PAPSS2, HRNR, RTN3, CDV3, PRXL2A, TTC23L, MTX1, BCKDK, SCCPDH, SSBP1, MYDGF, PSMD10, ALDH1A1, UFC1, BSG, SEPTIN6, ACAA2, PI4K2A, PON2, DDAH2, NHSL3, IDH1, ARHGAP4, HADHA, COQ5, TAPBPL, STXBP2, TIMM8B, RPS3A, CPVL, FASN, MEMO1, SEC61A1, DPP3, RANBP1, CSK, ZRANB2, LCAT, CLDN3, NONO, RRM2B, NUTF2, FGG, NCBP3, MCCC2, PRDX6, CDSN, FLYWCH2, IFIT3, NUDT5, PDIA4, ARSB, EEF1A1, DSC1, CS, SERPINB12, ATP5PO, PDLIM5, CD63, CUL1, RAD23A, AHNAK, C1QA, DDB1, MUC1, ARPC4, DNAJC3, GNL3, SHBG, UBAP2L, C3, CDH11, CLEC11A, CHDH, ARHGEF6, CD109, LDLR, LRG1, DRAP1, SLC35B2, INPP5D, NHERF1, AZGP1, EIF1AX, AGL, PPP2CA, RAB6A, HNRNPA0, DNAJC13, DSG1, GGH, DCPH1, PGP, NUP62, FABP3, CYB5A, CYB5R1, SERPINA3, TUBB2A, COXFA4, RPL13A, UBL4A, ATP5PD, ATP5PF, LCP2, BLVRB, CHP1, UBQLN2, TXNL1, CNN3, TGM2, MAP2K6, TAX1BP3, RBP4, H4C1, HABP2, APOBEC3G, SRSF3, RPN1, AK3, SCGB1D2, F10, GBP2, LRP1, FDX1, ECHDC2, FBL, ACAD9, ENO1, TSLIG3B, ITGB2, CHCHD5, MRPL3, TM9SF4, SART1, LAMP1, CDC42, CLTA, SEPTIN9, SERPIND1, LGMN, FBLN1, MAP4, DECR2, RPL32, UQCRB, MST1, CASP1, GNG8, AHSA1, ERO1A, H1-5, ALG5, RABGEF1, TMED5, DNPEP, GSDMD, RPL22, RECQL, NMI, CPA4, GHDC, TNPO1, U2AF2, IDH3B, H1-10, WDR5, WDR11, IQGAP1, AFF2, EZR, CNTN1, EPHX1, TALDO1, CHMP5, PRKRA, COL3A1, YWHAG, SMAD4, EIF4G1, ITGA2B, TCEA1, PLBD1, RNH1, FNBP1, HEATR1, RNPEP, NCKAP1, HVCN1, BAX, COPA, DCD, FLG2, PSMD6, SERPINB9, ACIN1, BASP1, CDK5RAP3, PSMB4, GPI, AKR1B1, HLA-DMB, SRPRA, SYNCRIP, IFI44L, PYCR2, HACD3, ANO6, PSMB10, NCF4, TPM4, RPL15, C8B, ACACA, USO1, LAMB2, IAH1, CMBL, RBM4, LRBA, ENAH, CXCL10, SLC67A1, PEA15, SLC15A3, MT-ND4, SMARCA5, APOB, PARVG, MFAP1, DDX47, SRPRB, COX5B, CASP7, RPS23, GNAI2, PPIE, PGRMC2, UBE2K, BPGM, LSP1, LUC7L3, WIPF1, PFN2, GMPS, PTGR2, TNS3, LMAN1, RBMX, VTN, LMCD1, S100A9, STOM, ALG2, SF3B1, PDLIM4, DDX18, B2M, RTCA, LSR, TM9SF2, RNF213, SEC16A, HSP90AA1, CAT, SRRM1, PDCD6IP, CYTH1, C4A, S100A10, PNPO, DGKA, TOMM70, EPCAM, HIBCH, ITGB3, PCF11, GIMAP7, TMEM106A, EPHX2, SNRNP200, PLP2, RAP1A, SMC1A, MAPK13, HNRNPL, NDUFA2, RPL10, DDAH1, ACAP1, KRT6A, CD48, ACADM, PSMD2, SUCO, NHP2, SNRPC, PYGL, ALDH3A2, CTSZ, PAICS, PLAUR, CYRIB, CAPG, PSMA1, UBE2V1, PIP, HNRNPH1, HSD17B11, IDO1, STXBP3, NDUFB9, PFAS, ARRB2, LIG1, FTL, TGM1, IDE, DNAJC10, GDI1, ABCC11, P4HB, CD2BP2, SBDS, IRGQ, SHMT2, YIPF3, SFXN1, IGF2R, GABPA, NDUFV1, VPS37B, PPIG, MCM2, CD69, PLIN3, APOC1, RPL3, CA2, UBE2Z, STMN1, KRT2, APOC2, THEM6, LSM2, STX11, SPRYD4, HSPA9, ATP5F1C, HSD17B10, IPO7, RTN1, ACY1, NDUFA3, STIP1, PSMB9, THBS4, TINAGL1, OTUB1, ARF4, TBXAS1, CFL1, PGD, PPP3R1, RETSAT, NUP153, RAB25, VTA1, TGM3, NLRX1, HTRA2, MRPS16, SCARB2, CALCOCO2, MGLL, TMED10, ITPA, UBQLN4, ITIH1, RAB10, S100A11, SELENBP1, CLYBL, RASAL3, ZC3HC1, POGZ, ANKEF1, SPP2, CRABP1, CD14, SRSF7, MYO6, ATP6V1G1, HEXIM1, MTCH2, BPIFA1, GOLPH3, BRK1, RNPS1, PCBP2, KRT80, ERAP1, MAOA, LUM, LYAR, MX2, CLPTM1, AARSD1, DPYSL2, GALE, QPRT, MKI67, ATAD3A, CYBRD1, SDSL, KRT72, DOK2, CCL5, NDUFA12, IARS1, POLR2B, LAMA1, OSGEP, RHOT2, RING1, SNRNP70, PTK2, KCNK6, ALYREF, HBG1, ACTL6A, FKBP1A, SCYL1, S100A8, OPLAH, SCAMP3, SNF8, PRDX5, GPAA1, HNRNPUL1, ICAM1, GNG12, IFI16, TOR1AIP1, COL18A1, AGFG1, TIMM29, THOC2, NME4, YBX1, COL6A1, NBAS, NCAM1, ACTN1, SMYD5, CSNK2A1, NUMA1, CLCA2, SEC61G, RBM25, NSUN2, PQBP1, HNRNPH2, NEDD8, ELMO1, CMTM6, RACK1, GLA, GFUS, BCL10, THUMPD1, TMA7, COX7C, PIP4K2C, ERGIC2, POSTN, SKP1, APOA1, CD163, SMPDL3B, KHSRP, TNFAIP8, NIN, VDAC2, PODXL, LYZ, PSIP1, CNPY3, DDX27, GMPPA, DBNL, PKP1, STIM1, ABHD14B, FAF2, NFKB2, CAPN2, AOC3, NIBAN1, PTMA, MTDH, IL2RA, ARFIP2, PRDM15, SON, RPL9, TRAPPC3, U2SURP, CSTF2, ABCF1, KIF22, SUPT5H, RPS5, NDUFB8, LYPLA1, WDR36, F11, PMVK, GBA1, ATXN7L3B, RAB3D, ALDH7A1, SORL1, TRIM28, ARHGAP25, SLC25A10, KIF5B, MTHFD1L, LAMTOR3, COX7A2, RIPK1, EIF4H, VDAC1, MAN2A1, ACYP2, EIF5B, FUBP3, PDS5A, CD247, DERA, TYMP, NSDHL, MYO1F, NCF1, SERPINB5, GAA, BCAM, CERS2, TTN, SEC13, CYP4X1, CASP14, POLR3D, FAAH, HSPD1, NFYB, ECPAS, UBE2L3, VRK1, ATP6V0D1, CAMK2G, NAXE, TCIRG1, SMC2, ARF6, RPL18, SLC25A20, TKT, RAB5C, JUP, DSC3, HLA-DQA1, CD36, HSPA5, HSPE1, STARD10, RPL19, CDC42SE2, SAR1A, GIT2, SYNJ2BP, GTF2I, CALU, KCNAB2, TPMT, CDK1, SCAMP2, PGLS, DNAJC9, ANXA5, MT-ND3, BUD13, SYAP1, NCKAP1L, LGALS3BP, COPS6, PPIA, LGALSL, THOP1, ZG16B, DPP7, CTSS, ARHGEF1, GMPR2, FAM162A, ACOT9, GSN, UBE2I, NUP93, HINT3, VIM, DUT, PPP4C, NDUFS1, TUFM, LTF, NBN, ALDH18A1, CYFIP2, DHRS7, PLIN2, PGRMC1, HP1BP3, ERH, NUP50, MRPL53, IKBIP, SLPI, MYADM, RPS26, LRPAP1, EMC8, MIX23, RGN, MRPL37, SFPQ, UFD1, SH3BGRL, GAPDH, ABHD12, HDGF, SEPTIN1, KTN1, YIF1B, EPSTI1, EFHD2, SUCLA2, SPRR2A, RNASE6, NNT, SUB1, FAU, IFI35, MTREX, HLA-C, SPTLC2, TIPE2, SACK1H, IGFBP2, ATOX1, AP2M1, TMX1, RPL6, CCDC47, SERPING1, COQ6, PLXDC2, MPC2, TYROBP, EIF2S1, HID1, GNB2, XPC, NDUFA11, NANS, CASP3, SCO1, GPX3, HLA-B, ALDOC, BAG6, MT-ND2, SPCS3, RPS7, DHCR24, P2RX4, TXLNA, LTA4H, GMFG, HNRNPH3, CTSD, RPS17, SF3A1, SLC4A1AP, NLRP2, PYCR1, TFAM, KRT16, RPL30, SOS1, TNRC18, RPLP0, HCFC1, HLA-E, ACE, DGKE, ABHD11, F13B, CXCL13, SNRPE, SF3B3, AARS1, RPL31, PTPRE, PRPF4, MTFMT, MRPL49, SNW1, PCK2, FXR1, DAG1, PLPP2, FARSB, HMGN2, GLG1, SKIC3, ME1, EED, TCOF1, SET, CD55, TMT1A, PCDH12, ERP29, NOP58, SIN3A, DDX55, PREP, LPCAT2, MTHFD1, NDUFB7, ABCG2, STRN, GZMA, CCDC18, GNPTG, MTMR6, NPL, ALDH6A1, GSDME, SP110, MRPL47, IFIT1, PGM1, NUBP2, PC, RPL8, SH3BGRL3, CDK5, TUBA1C, ATP6V1B2, GALNT7, EEA1, NRAS, HNRNPD, POLR1F, SARDH, DYNC1I2, ARL8B, PPL, COA6, GFM1, CYC1, REXO2, FMOD, AAMDC, FBXO2, BCL2L13, GOLGA3, XRCC6, LAMB4, AGA, FKBP4, GIMAP5, GDI2, UCHL1, RPS16, BCLAF1, SF3A3, TARS2, RPS3, SH3BP1, PFDN6, AMBP, PSMA4, EIF3D, RPS27, CD27, DDX23, SLC25A3, ETFDH, PLOD3, XRN2, UQCRQ, PLD3, FCGR1A, REPS1, RPL37A, BAG2, GSTP1, HADHB, RPL14, CP, TIMM10, FKBP11, CTPS1, BCAT1, OXR1, FBP2, SDHB, TUBGCP2, CD81, PRADC1, TIGAR, RPL4, UCHL5, PCMT1, CKB, LRPPRC, EIF2B4, DCXR, SMCHD1, THEMIS2, GGPS1, RIDA, ATP6V1A, MRPL12, RPS8, S100A16, TOM1L1, H1-0, DPM1, TFF1, SRSF1, FLNA, RPN2, ALDH4A1, MGST3, RAB14, ARL6IP5, RPL28, MRPL46, IRF9, GLIPR2, GAR1, CNP, UBA7, ADAMTS13, VAPA, LCP1, CNOT12, SCPEP1, IVD, RUVBL1, MRPS22, GALM, CAB39, SAP30BP, PPT1, DSTN, WARS1, PLPBP, FERMT3, SLC35A4, DDOST, PFN1, ICOSLG, CORO1A, OGDH, PMPCB, AUH, SRP9, AK1, PPM1G, HGFAC, KRT15, MCM4, BID, MRPS27, ELAVL1, RRBP1, SYS1, F11R, CXorf38, TBCE, GTPBP4, KRT14, LCN2, IL18, HNRNPU, FUCA1, SEC23B, TRAPPC12, PPP6R1, CCDC6, GNLY, HYOU1, TKFC, IFITM3, MAPT, PPP1CB, CPM, FAM120A, KRT17, IARS2, RFC5, HERC5, ARFIP1, ARL6IP4, PYCR3, TMPPE, TXNDC17, DLAT, PDXDC1, SHMT1, GLYR1, CPD, SGPL1, STX12, ATP6V1H, SCRIB, ARGLU1, LUC7L2, STS, APOE, GOT2, CHAMP1, FCGRT, EML4, MPO, PRKACA, ADPGK, APOD, LCK, ITPR1, EIF3K, NDUFAF2, ELOC, CTSV, A2M, SFN, METTL26, CLIC6, VNN1, ACP2, SART3, SRP72, RPL5, SYNGR2, RPS6, TUBB1, CCT2, CDH2, NOLC1, NPTN, UBE2R2, SDC4, PURB, UBA1, P4HA1, NUDT21, FABP5, CAPS, TAP1, TEKT3, ARHGAP1, PABPC1, MARCKS, SF3B6, PSAP, QSOX1, MNDA, TIMP1, TXNDC12, SGTA, APOBEC3A, TM9SF3, LSM14A, HNRNPR, MYO1E, CHST3, FLNB, STAT1, PKLR, CORO1B, MMAB, SUMF1, ECI1, MSN, LGALS7, MLEC, PARP4, SUCLG2, PRRC2C, EMC4, MGAT1, PTBP2, MATR3, SRM, DTYMK, NUCB2, C1orf35, LRRC8C, SMIM1, SLC36A1, AP1M1, TAPBP, SPOCK2, APMAP, HNRNPUL2, SHROOM3, AGK, TOP1, PSMD9, SNX1, UBL5, CLTC, DHCR7, GNAI3, PHGDH, TFF3, LACTB, RPL7A, ECH1, HSD17B8, COL1A2, RBM39, TMPO, KIF2A, PUDP, OAT, MBOAT7, NQO1, TRIAP1, MISP, GPRC5A, RNASEH2A, IPO8, DHX9, STRAP, LYN, ATP5F1A, SLC75A1, RANBP2, RANBP3, AKR1A1, PROX1, GNPDA1, RWDD1, DLG3, MARCKSL1, CAND1, SERPINF2, VPS13C, HPX, IRF2BP2, ERAP2, SEL1L, MCM7, SSR1, PPIH, COL6A2, RPL17, TMEM63A, CYP4F11, IL1RN, HLA-DQB1, S1PR4, DCK, ACO1, SSR3, SORT1, ADGRE5, SMARCE1, GCLC, RPL34, HLA-DPB1, CDH6, HINT2, GRPEL1, DHX15, IMPA1, EFEMP1, GALNT6, VAT1, ARPC2, CEP250, ECM1, PLTP, ATP6V0A1, NUP35, CFDP1, ZNRD2, LMF2, SERPINB1, PRPF6, CCDC124, AGMAT, GNA13, DAD1, PRCP, RPL38, OAS3, RPS21, RPLP2, COX4I1, SLC38A7, TRIP6, MSH6, CAST, KRT9, TSNAX, TYMS, NOC3L, RANGAP1, LPL, NDUFB10, FKBP2, CASP8, NIT1, PPIB, HGS, PECAM1, ITGA3, HBB, CTSB, DHTKD1, NUCB1, BAK1, RAD23B, RIC8A, ARG1, LMNB2, ABHD16A, SPINT1, XPNPEP1, ABR, ABCE1, MANF, TOP2B, PDAP1, RNASET2, IGF2, DRG1, SOD1, MYL6, GIPC1, SPTAN1, HNRNPF, RBMX2, RPS24, HMGN1, SPCS2, SLC38A10, RFC3, NENF, RPS28, PARP1, VPS26A, KGD4, SLC37A2, NUP54, COL4A2, PMPCA, MIEN1, CLPP, TIMM22, CSTA, KRT1, POLR2D, HEXB, EIF4A3, GSS, ANP32B, CAPNS1, ABCC1, POFUT1, RFC4, PYGB, ELOVL1, SURF1, RPL7, THBS1, CHMP2B, TMEM43, MCEE, TRAPPC8, SEC23A, SH3KBP1, YWHAZ, CYBA, YARS1, UFL1, SRGN, AGR3, PTGR1, TIMM44, VDAC3, FGB, PLXNB2, CALR, PRSS3, RPS25, CHCHD2, BCL2L1, DCTPP1, HACL2, TMEM205, PMF1, RPL11, HSP90B1, FMNL1, CEPT1, ANP32A, NDUFV2, SACM1L, CTBP1, SNRNP27, LAMP2, MYO18A, NDUFS2, MMP9, SEC23IP, ST13, ENO2, EBP, MAN2B1, PSMB5, GNA11, PGLYRP2, IMMT, LETM1, RAD21, GAMT, ZMPSTE24, UBE2O, INF2, HMGB1, BCAS2, KRT23, SERPINA7, GINS4, ARHGAP45, CDCP1, ACOX3, GANAB, UQCRFS1, MRPS7, PABPC4, CUL4B, RPL23, HNRNPM, HIBADH, ENG, TSPAN1, ATP5MK, NFATC2IP, RCN3, PARK7, FAHD2A, LGALS9, MCM3, KRT6B, SFXN3, NDUFA9, LDHB, SLC31A1, ATP6V1C1, MDH1, FYCO1, RBM12, INIP, ETFB, ANPEP, TPI1, PTGS1, PDHA1, PSMB3, MTMR9, KPNA2, HNRNPA2B1, AHCY, CD9, CCT6A, ME2, NAPA, PPWD1, RBBP4, FBP1, TAGLN2, HDDC2, COLEC10, PSME2, CYP2S1, NDUFA8, JPT1, DDX46, SIAE, ATXN10, NID1, NPM1, SLC25A12, LZTFL1, CMPK1, SSRP1, SRRT, ANO10, GBP1, ECHDC3, LRRFIP1, EVPL, CAMK1, SLC44A4, POGLUT3, PLOD1, SERPINB8, GSTM2, SLC16A3, NME1, EXOSC1, CA12, THRAP3, MPP1, OSTM1, PRG2, RPS18, CAPZB, PSPH, C9, PCBP1, CAP2, F2, GID8, VARS1, EXOSC10, MVP, SERPINB2, PSMD13, ACOX1, PSME1, PPP2R5D, ENSA, RAB32, CNOT1, TMEM65, STAT2, FN1, RPS13, SCRN1, FSTL1, DNAJA3, SULT2B1, SP100, AIFM1, DNASE2, ALAD, PPP1R7, TM7SF2, LNPEP, LYPLAL1, RTRAF, GLRX3, RAC1, PIGR, OXSR1, IGFBP3, CD86, TACSTD2, KRT77, HDGFL2, OGN, NOG, LASP1, FRMD8, CORO1C, TGFBI, WIPF2, CD5, NID2, ERLIN2, EFTUD2, RPL24, SELPLG, BCKDHB, RAB35, KRTCAP2, GRIPAP1, UQCRC2, RSL1D1, NUCLEOLIN, PHYHD1, ADRM1, RPL35A, PPP2R5A, EIF2S2, NHLRC2, BNIP2, PLEK, UPF1, NDRG3, VAMP5, IDH3A, MIF, API5, TECR, RPL36, DDT, TXNDC5, ILF3, APOH, SEC61B, DNM2, TM9SF1, ADAR, CTSC, IFIT2, RPS15A, CTSL, MT-CO2, EIF3G, CNDP2, CPSF1, WDR1, PCBD1, FDXR, GOLM1, NAA15, PGAM1, RP2, ARHGDIA, GOT1, QARS1, AFTPH, MED23, TP53I3, USP24, RPS6KA3, RAB2A, ACO2, ACTR2, CLEC3B, RETREG2, EIF2AK2, AP1S2, ASPSCR1, RBM14, MYH9, CLIC1, PTP4A1, GSR, GLMN, RAB3GAP2, CYTH4, HM13, C1QBP, CAPZA1, MT-ATP6, LMAN2, TRAP1, ATP5F1B, ANXA3, RARS1, MT-ND5, RPL18A, NME2, PRKCSH, PPA2, SERPINB3, CYB5R3, CBX5, POF1B, DERL1, PTPRC, EML2, PML, SMNDC1, OIT3, RAB7A, FABP4, PLCG1, ACADVL, POLDIP2, COASY, WBP2, SRSF2, FUNDC2, ALCAM, MAVS, S100A4, NIPSNAP2, CSRP1, SREK1, APOA4, AFP, MRPL4, SEC11A, MCM5, PGM2, XPO1, YWHAB, AFDN, HK2, LILRB4, UBE2V2, DDX56, CCDC51, HLA-DRA, PXDN, KRT19, CD58, RRP12, UBQLN1, COMP, RABEP1, EIF2S3, DDX5, DNAJA1, GUK1, EIF3M, CDK11B, PDLIM1, NAXD, TNPO3, VCP, HACD2, FHL2, TMEM33, HSPA4, HMBS, CNPY2, NCSTN, AIF1, ANGPTL3, HMGCS1, UQCRH, TMED8, DDX21, MRPS25, CCT6B, SOAT1, IVL, CDK2, ZFYVE16, MCTS1, RPL10A, SEPTIN11, INPP4B, LPCAT1, NOL9, TIMM13, FCER1G, HEBP2, SERPINA1, CMC2, EIF3B, NAT10, DYNC1LI1, MRPL24, PROS1, VMA21, SF3B2, SNX27, EHD1, FHL1, PHB1, ADH5, SPG21, APOBR, SFXN2, TPM1, OGT, SNRPA, MTA2, ABCB10, ANXA6, HSPA8, TIA1, DYNC1H1, PSMB8, SPARC, RPL23A, ZYX, PPP2R1A, COQ8B, ABI1, SSR4, BACC1, DHRS4, RAC2, CHMP4A, LPP, EGFR, POR, FTSJ3, MFN1, ANXA2, PTPRJ, NUP133, HEXA, CFB, SARS2, SDF2L1, CRABP2, MESD, ADIRF, PA2G4, AHSG, LMO7, IL1RAP, FDPS, CPNE3, PSMB6, LAMTOR5, IPO5, RUNX3, PUS1, NCEH1, CTTN, MRPL9, C1QC, CTSG, CALML3, PTDSS1, COX17, AGR2, SNCG, TGFBR3, ARHGAP15, SUPT6H, KPRP, POLR1C, DAB2, ETFA, NTPCR, MAL2, GBP5, PLS3, COX6B1, ATG7, TMX3, RAE1, PDHB, RBM17, TPM2, TCAF2, JUND, UBAP1, TMBIM1, FIP1L1, IL16, MFSD1, MCM6, EIF3L, EPPK1, MPDU1, LDHA, MRPL38, SH2D1A, ATP6V1F, HSPB1, KCTD12, ICAM3, KRT10, RPS12, QPCTL, SHTN1, WFS1, CCT4, SEC22B, ILF2, ATL3, HSPG2, LMNB1, TOX4, OAS2, ERLEC1, RPS2, U2AF1, SERPINH1, ATP5MF, CANX, TBC1D24, S100A6, IGFLR1, NCF2, LCN1, BRI3BP, ASAH1, LRRC8A, ALOX5AP, ITIH4, NDUFB3, PDIA6, G6PD, GRK2, RPA1, APOBEC3C, POLD3, PTPN6, FKBP9, TFRC, CDC5L, GSTM3, TSFM, PRDX3, CCT7, TAP2, TP53BP1, DOCK2, HPCAL1, ALOX15B, CACYBP, ALDOA, LRRC59, IDH2, ATP1A1, HK1, ACLY, BMP10, GSTO1, YAP1, EIF3I, SLC25A11, COL1A1, PDIA3, EIF5A, JUNB, CKMT1A, STX7, SLC25A1, CHCHD3, RMDN3, NHERF2, UGP2, ATP1B1, EEF1G, WASHC5, HSD17B4, CHEK2, NPC2, PTPN1, UGGT1, FKBP15, UBE2N, HMGCS2, MTCH1, RAD50, ZAP70, NOP56, CYB5B, OGFR, NIPSNAP1, TXNRD1, MUCL1, ADSL, NRF1, NIT2, NUDC, TPBG, CDH13, GGCT, HMGA1, PITPNB, FARSA, ATP5PB, ANP32E, OASL, ALDH3B1, CD7, TCERG1, CLU, SRSF9, SDHA, LAMC1, M6PR, PRDX2, GZMB, ARPC5L, UGDH, DLST, KRT6C, MDH2, NFATC2, ITIH2, SPPL2A, ARHGEF7, TIMM50, TOM1L2, SRSF10, GP1BB, IDH3G, ABCD3, DDX3X, PLCB2, ARPC1B, EIF6, CD38, ACSL4, ANXA4, MRRF, RBPMS, CDKN1A, GNG2, TNFAIP2, ITIH3, GM2A, IGBP1, DCTN3, ISG20, ARMCX3, ACAP2, HGD, CRIPT, APBB1IP, DBI, CSNK1A1, NUP58, HMOX1, PFDN2, SLC25A6, SLFN5, SNRPD2, CD82, GSTK1, TBCC, F5, NUP205, BLOC1S1, NUBP1, RENBP, ATP5ME, TPD52L2, MTPN, TGFB1, KYNU, RPS14, DDX17, CPSF6, SNRPF, SECTM1, TFG, PRF1, PCYOX1, KMO, MT-ATP8, VASP, RAB15, KRT5, ASS1, TMEM97, MACF1, CHMP4B, RTCB, PAFAH1B3, DOK1, SLC27A3, MYL9, RPS11, GGT1, DBN1, DSP, PZP, TOMM40, CD47, CYCS, PAIP1, SLC25A4, RSU1, ARHGAP17, NDUFB5, COL2A1, TTC1, TOMM22, XRCC5, FUS, RAB18, LAP3, SKAP2, ARPC5, PKM, ITGAX, RPS9, DEK, LYPD3, GALNT2, KRT4, ERMP1, STRN4, PSMA7, C5, GLOD4, EEF2, APOC3, SPACDR, EMP3, SERPINC1, SUPT16H, GAK, SNRNP40, NSFL1C, PCCA, NOMO1, STT3A, SQOR, ALB, RNF40, VMA22, ANXA7, LRRC47, COLGALT1, EPN1, ALDH2, CHI3L1, COXFA4L3, CALML5, PRPF8, MPI, ANXA1, OXA1L, RUVBL2, APOO, CFI, C7, PITRM1, SERPINA12, SLC30A1, HNRNPAB, RPL27A, STARD5, F9, AP1G1, ACTN4, RPS4X, CAP1, PTPA, TMEM109, CMPK2, CD274, JCHAIN, HFE, PCNA, NDUFA10, HAGH, MX1, SPAG7, ITGA4, GIMAP4, SRRM2, PDE12, ELOB, APOL2, PSMA6, EEF1D, GBP4, TLR8, QNG1, TOM1, CDH5, AFM, PRPF38A, TMED9, PHPT1, GRAP2, CPT2, TOLLIP, FAH, PHB2, COL6A3, SUMF2, MYO1G, GNAQ, TBCA, ARHGAP36, NAP1L1, EIF1AD, FH, CD40, SNX3, PRDX1, MYOF, PYM1, SLC25A5, PPIL3, ICOS, KRT78, NQO2, LGALS3, MCCC1, ALOX5
Column: 41419_2024_7267_MOESM4_ESM.xlsx-Feuil1-T_Genes

Paper: PMC11618602 (part 1 of 3)
